Gene lists read by software from the paper's tables and supplementary files (Rummagene). Names were converted to human gene symbols, whatever the organism studied; row order is not kept.

Genes (9): CSH1, DHRS2, GADD45B, HDAC1, HSPA1A, ING2, LGALS1, MYL1, VGF
Column: mmr-16-05-7367.nxml--Gene_symbol
Caption: HSPA1A, C19orf30, CSH1, GADD45B, DHRS2, LGALS1, MYL1 and VGF, were upregulated in overexpressing ING2 (**Table I**)  Upregulated genes in ING2 overexpressed 293 cellsING2HDAC1HSPA1AC19orf30CSH1GADD45BDHRS2LGALS1MYL1VGF

Paper: PMC5865867
